Paper: PMC4546440
Source: Rummagene, which extracts columns of genes from supplementary tables. Genes are given as human symbols even where the study used another organism, and not in the table's order.

Column: oncotarget-06-13914.nxml--Target_gene
Caption: HOTAIR was partly mediated through negative regulation of miRNA-130a. Zhou et al. reported that miR-**2**  Functional characterization of the deregulated miRNAs in GBCSmad7PTENPNUTSHOTAIRCADM1HMGA2VLDLRBmi1
Genes (5): PPP1R10, VLDLR, HMGA2, CADM1, PTEN
